Paper: PMC3465493
Gene lists read by software from the paper's tables and supplementary files (Rummagene). Names were converted to human gene symbols, whatever the organism studied; row order is not kept.

Column: v1.xml-Table_2-Marker
Genes (6): SOX2, AGR2, KRT7, CDX2, MUC5AC, MUC2
